Paper: PMC7574549
Gene lists read by software from the paper's tables and supplementary files (Rummagene). Names were converted to human gene symbols, whatever the organism studied; row order is not kept.

Column: rsob-10-200109.nxml--protein
Caption: The interaction with pVHL requires the hydroxylation of specific proline residues of AKT1 [21] (**table 1**)  Overview of pVHL interactorsPHDPHD2PHD1PHD3N.A.
Genes (8): AKT1, SETD2, ADRB2, EPOR, MYBBP1A, AR, EPAS1, SPRY2
